Paper: PMC13793635
Source: Rummagene, which extracts columns of genes from supplementary tables. Genes are given as human symbols even where the study used another organism, and not in the table's order.

Column: 41420_2026_3324_MOESM1_ESM.pdf-12-Gene
Genes (11): ABCC2, ERCC1, HK2, LDHA, MUC1, MUC13, MUC16, MUC4, MYC, PKM, SLC2A1
